Paper: PMC3922164
Gene lists read by software from the paper's tables and supplementary files (Rummagene). Names were converted to human gene symbols, whatever the organism studied; row order is not kept.

Column: 1471-2164-15-75.nxml--Cluster
Caption: “brain dominance-associated” transcripts were represented by several small clusters of genes (shown in Table **2**)  Summary of Gene Ontology (GO) Analysis of differentially expressed gene listsBrain dominance-associatedC1C2C3C4C5C6Brain caste-associatedC7Ovary dominance-associatedOvary caste-associated
Genes (6): C2, C3, C4A, C5, C6, C7
